Paper: PMC13730984
Source: Rummagene, which extracts columns of genes from supplementary tables. Genes are given as human symbols even where the study used another organism, and not in the table's order.

Column: v1.xml-TABLE_1-Marker
Genes (10): PTPRC ITGB2 CD8A CD22 CD34 CD14 ITGB3 CD4 CD5 CR2
